Paper: PMC10032408
Gene lists read by software from the paper's tables and supplementary files (Rummagene). Names were converted to human gene symbols, whatever the organism studied; row order is not kept.

Column: fvets-10-1128522.nxml--Unnamed_0
Caption: chromium, bentonite, and vitamin E in various amalgamations has been presented in Tables 6, **7**  Antioxidant enzymes/parameters (TAC and CAT) and oxidant enzymes (TOC and MDA) in broiler chicks on day 42 experiment administered arsenic, chromium, vitamin E, and bentonite alone or in combinationsG1G2G3G4G5G6G7G8G9
Genes (6): BAG6 C6orf47 CLIC1 GPANK1 MSH5 PRB3
